Paper: PMC11568304
Gene lists read by software from the paper's tables and supplementary files (Rummagene). Names were converted to human gene symbols, whatever the organism studied; row order is not kept.

Column: 41598_2024_Article_73969.nxml-Table_1-Gene
Genes (6): ACLY, ELOVL6, FAS, GAPDH, GPAM, SCD
